Source: Rummagene, which extracts columns of genes from supplementary tables. Genes are given as human symbols even where the study used another organism, and not in the table's order.

Genes (5): APPL2, BNIP3L, EPHB2, NLRP12, SAMD9L
Column: 12864_2021_Article_7858.nxml--Primer_name
Caption: All primers were designed using Primer Premier 5.0 software and are listed in Table **8**  Selected primer and sequenceAPPL2BNIP3LNLRP12EPHB2SAMD9L

Paper: PMC8265083
